Gene lists read by software from the paper's tables and supplementary files (Rummagene). Names were converted to human gene symbols, whatever the organism studied; row order is not kept.

Genes (10): C3, C2, PLAC8, SUPT20H, C6, C4A, C9, C5, C12orf57, C7
Column: 41598_2025_Article_12489.nxml-Table_2-Class

Paper: PMC12297294
